Paper: PMC5637837
Gene lists read by software from the paper's tables and supplementary files (Rummagene). Names were converted to human gene symbols, whatever the organism studied; row order is not kept.

Column: 1062314.f1.xlsx-D4g2-Unnamed_1
Caption: Table S1. Analysis of whole mitochondrial genome. Table S2. Analysis of mtDNA copy number in 146 SNPs. Table S3. Analysis of mitochondria DNA transcription in 146 SNPs. Table S4. Analysis of endogenous oxygen consumption in 146 SNPs. Table S5. Analysis of aspect ratio of confocal images in 146 SNPs. Table S6. Analysis of form factor of confocal images in 146 SNPs
Genes (8): MT-ATP8 MT-ND2 MT-ND4 MT-CO1 MT-ATP6 MT-ND5 MT-CO3 MT-ND3

Column: 1062314.f1.xlsx-D4j-Unnamed_1
Genes (9): MT-ND6 MT-CO1 MT-ND3 MT-ND5 MT-ND4 MT-ATP8 MT-ATP6 MT-CO3 MT-ND2

Column: 1062314.f1.xlsx-D5a2-Unnamed_1
Genes (7): MT-ND5 MT-ATP6 MT-ND3 MT-CO1 MT-CO3 MT-ND2 MT-ND4

Column: 1062314.f1.xlsx-G3a2-Unnamed_1
Genes (10): MT-ND6 MT-CO2 MT-ATP8 MT-ND5 MT-ND3 MT-CO3 MT-ND2 MT-CO1 MT-ATP6 MT-ND4

Column: 1062314.f1.xlsx-G2a1-Unnamed_1
Genes (9): MT-CO2 MT-ND6 MT-ND2 MT-CO3 MT-ATP6 MT-CO1 MT-ND3 MT-ND5 MT-ND4

Column: 1062314.f1.xlsx-C7a1-Unnamed_1
Genes (10): MT-ND2 MT-ND6 MT-CO2 MT-ND1 MT-CO1 MT-ND3 MT-ATP6 MT-ND4 MT-CO3 MT-ND5

Column: 1062314.f1.xlsx-M8a2a-Unnamed_1
Genes (8): MT-ND5 MT-ND4 MT-ND3 MT-ATP6 MT-CO1 MT-ND6 MT-ND2 MT-CO3

Column: 1062314.f1.xlsx-M7b1a1-Unnamed_1; 1062314.f1.xlsx-M7b1a1b-Unnamed_1
Genes (9): MT-CO1 MT-ND1 MT-CO2 MT-ND3 MT-ND5 MT-ND2 MT-CO3 MT-ATP6 MT-ND4

Column: 1062314.f1.xlsx-A5c-Unnamed_1
Genes (7): MT-ATP8 MT-ND2 MT-ND4 MT-CO1 MT-ATP6 MT-ND5 MT-ND1

Column: 1062314.f1.xlsx-A13-Unnamed_1
Genes (6): MT-ATP6 MT-ND1 MT-CO1 MT-ND4 MT-ND2 MT-ND5

Column: 1062314.f1.xlsx-Y1-Unnamed_1
Genes (9): MT-ND1 MT-ND4 MT-ND3 MT-ATP6 MT-ND6 MT-ATP8 MT-ND2 MT-CO1 MT-ND5

Column: 1062314.f1.xlsx-B5b2a-Unnamed_1
Genes (8): MT-ND4 MT-ATP6 MT-CO3 MT-ND3 MT-CO1 MT-ND5 MT-ND1 MT-ND2

Column: 1062314.f1.xlsx-F1f-Unnamed_1
Genes (9): MT-ATP8 MT-ND3 MT-ND5 MT-ND1 MT-CO1 MT-ND4 MT-ND2 MT-ATP6 MT-ND4L

Column: 1062314.f1.xlsx-F2-Unnamed_1
Genes (10): MT-ND2 MT-ND4 MT-ND5 MT-ND4L MT-CO3 MT-ATP6 MT-ND1 MT-CO2 MT-CO1 MT-ND3

Column: 1062314.f1.xlsx-F2e-Unnamed_1
Genes (9): MT-ATP6 MT-CO2 MT-ND3 MT-ND1 MT-CO1 MT-ND4 MT-ND4L MT-ND5 MT-ND2
